Paper: PMC7450969
Source: Rummagene, which extracts columns of genes from supplementary tables. Genes are given as human symbols even where the study used another organism, and not in the table's order.

Column: 13567_2020_Article_828.nxml--Gene_symbol
Caption: infected neutrophils were sequenced, yielding approximately 25 million reads per sample. A total of **1**  Most highly differentially expressed transcripts (top 50) comparing zero and eight hours post Salmonella infection in primary porcine neutrophilsSLC10A1MMEDOCK4NDUFB2ABI3CHI3L1avrAR3HCC1H2AFY2SIPA1L1sseFflgMCRYBB3PLOD2DOCK10CCDC146SCAPERAGO3HCAR3DAB2RPS11rplEFAAHTP53TMEM62HIF1ANQPCTMIIPsseDPRIM1ERLEC1CCDC40SLC39A8pyrHRPL9ACADMFBXL5OSGIN2KIAA1551PLEKHO1RPL39sopBCD69SERBP1TMEM164TMEM123MACF1RPL6MED7LSM8
Genes (43): CD69, CCDC146, CRYBB3, MME, SERBP1, RPS11, RPL9, ACADM, SLC39A8, LSM8, CCDC40, R3HCC1, CHI3L1, FBXL5, PLOD2, SIPA1L1, MACROH2A2, NDUFB2, PRIM1, RESF1, DAB2, DOCK10, TMEM164, MIIP, RPL6, SCAPER, MACF1, PLEKHO1, AGO3, OSGIN2, ABI3, HCAR3, TMEM62, DOCK4, FAAH, MED7, TMEM123, HIF1AN, ERLEC1, QPCT, RPL39, TP53, SLC10A1

Column: 13567_2020_828_MOESM1_ESM.xlsx-Primers-Name
Caption: used as the house keeping genes. The primer sequences are provided in Additional file **1**  Additional file 1. Sequencing matrix, the information on total number of reads, sequencing depth, coverage, processed data, and etc
Genes (7): GAPDH, IFNG, GADD45A, RB1, CASP6, FAS, ACTB
